Paper: PMC3191147
Gene lists read by software from the paper's tables and supplementary files (Rummagene). Names were converted to human gene symbols, whatever the organism studied; row order is not kept.

Column: pone.0025901.s009.xlsx-Sheet2-Unnamed_1
Caption: of DNA methylation between clones and controls were observed based on Fisher's Exact Test (**Table S8**)  Bisulfite sequencing PCR validation of differential methylation. In the MMSDK result, the numbers in the column of control 1 indicates the tag counts of control sample 1. In the BSP result, two samples of control pigs were pooled and the numbers in the column of control-sup indicates the clone counts that support the methylated C of control sample 1, while the Control-nonsup means for the reads that doesn't support.(XLSX)  Click here for additional data file
Genes (7): DICER1, LIN54, PRKAR1B, PPARA, ASAP1, RAE1, FOXK1
